Paper: PMC4673168
Gene lists read by software from the paper's tables and supplementary files (Rummagene). Names were converted to human gene symbols, whatever the organism studied; row order is not kept.

Column: oncotarget-06-22348-s003.xlsx-Sheet1-Unnamed_1
Caption: MSKCC IMPACT Assay, refer to Supplementary Materials and Methods and Supplementary Tables S5 and **S6**
Genes (26): AKT1, ARAF, BRAF, CDK4, CDK6, CDKN2A, EGFR, ERBB2, ERBB3, ERBB4, GNA11, GNAQ, HRAS, KIT, KRAS, MAP2K1, MAP2K2, MTOR, NF1, NRAS, PDGFRA, PDGFRB, PTEN, RAF1, TSC1, TSC2
